Paper: PMC6047157
Gene lists read by software from the paper's tables and supplementary files (Rummagene). Names were converted to human gene symbols, whatever the organism studied; row order is not kept.

Column: jmedgenet-2017-105190.nxml--Gene
Caption: mothers harboured a statistically significant excess of such variants in NLRP2, NLRP7 and PADI6. **Table 1**  Summary of clinical, genetic and epigenetic features in families with maternal effect variantsNLRP2NLRP7PADI6OOEPUHRF1ZAR1
Genes (6): NLRP2, PADI6, OOEP, UHRF1, NLRP7, ZAR1
